Paper: PMC7723238
Gene lists read by software from the paper's tables and supplementary files (Rummagene). Names were converted to human gene symbols, whatever the organism studied; row order is not kept.

Column: pr0c00486_si_002.xlsx-Supplementary_table_S2-Unnamed_1
Caption: pr0c00486_si_002.xlsx
Genes (54): CLPSL1 SH2D7 SHISAL2B STRC DEFB136 VCX2 H1-8 PKDREJ USP29 FGF11 SLC1A7 CHRNB3 FXYD4 C22orf42 RD3L SMIM21 ANKRD33 RASL10B MGAT4D RBPJL AVPR1B ANKRD62 SMIM17 EGR4 C3orf22 SPATA12 ZFAND4 R3HDML KLHL33 KLHL32 TMC3 EPCIP AQP6 C9orf50 LCN9 TPSG1 FRMD1 SLC6A18 MS4A8 CC2D2B LRRC27 HES5 SPRR4 GRIK4 C1orf167 LCE6A NKAIN3 C12orf56 TMEM253 ZMAT1 SPDYE4 RNASE12 ADAM20 TMEM213
